Paper: PMC10702018
Source: Rummagene, which extracts columns of genes from supplementary tables. Genes are given as human symbols even where the study used another organism, and not in the table's order.

Column: 12967_2023_4773_MOESM3_ESM.xlsx-gene_variant_therapy-Gene
Caption: cohort from a prospective clinical trial called I-PREDICT dedicated to investigate individualized cancer therapy (NCT025**3**)  Additional file 3: Supplementary_File_3.xlsx, Performance evaluation of annotation by Tri©DB via therapy matching for a cohort from the clinical trial I-PREDICT
Genes (159): ABL1 ACVR1B AKT1 AKT2 AKT3 ALK AMER1 APC ARFRP1 ARID1A ARID1B ARID2 ASXL1 ATM ATR ATRX AURKA AXL BAP1 BCL2L1 BCOR BCORL1 BLM BRAF BRCA1 BRCA2 BRIP1 CCND1 CCND2 CCNE1 CD274 CDH1 CDK12 CDK4 CDK6 CDK8 CDKN1B CDKN2A CDKN2B CIC CREBBP CSF1R CTNNB1 DNMT3A EGFR EMSY EP300 EPHA3 EPHA7 ERBB2 ERBB3 ERBB4 ERG ESR1 EWSR1 FANCE FANCL FAT1 FBXW7 FGF10 FGF19 FGF23 FGF3 FGF4 FGF6 FGFR1 FGFR2 FGFR3 FLCN FLT3 FLT4 FRS2 GATA2 GATA6 GLI1 GNAS HGF HRAS IDH1 IDH2 IGH JAK2 JAK3 JUN KAT6A KDM5A KDM5C KDM6A KDR KEAP1 KEL KIF5B KIT KMT2C KRAS LRP1B LYN LZTR1 MAGI2 MAP2K1 MAP2K4 MCL1 MDM2 MDM4 MET MTOR MYC MYCL NF2 NFATC2 NFKBIA NKX2-1 NOTCH1 NOTCH3 NRAS NTRK3 NUP214 PALB2 PAX5 PDCD1LG2 PDGFRA PIK3C2B PIK3CA PIK3R1 POLE PRKCI PRKN PRSS8 PTCH1 PTEN RAD50 RAF1 RB1 RET RICTOR RNF43 SETD2 SF3B1 SLIT2 SMAD2 SMAD4 SOX2 SOX9 SPEN SPOP SPTA1 STAT4 TAF1 TBX3 TERT TET2 TMPRSS2 TOP2A TP53 TSC1 WT1 ZFP36L1 ZNF217 ZNF703

Column: 12967_2023_4773_MOESM2_ESM.xlsx-SNV-Gene
Caption: (such as cell proliferation, apoptosis inhibition, angiogenesis, DNA repair, and genomic instability) (Additional file **2**)  Additional file 2: Supplementary_File_2.xlsx, Performance evaluation of annotation by Tri©DB by comparison with oncoKB and MCG
Genes (11): ABL1 ATM BRAF BRCA1 BRCA2 EGFR KIT KRAS MET PDGFRA PIK3CA

Column: 12967_2023_4773_MOESM2_ESM.xlsx-SV-Gene
Genes (5): ABL1 ALK ETV6 PDGFB TMPRSS2
